Paper: PMC12671477
Gene lists read by software from the paper's tables and supplementary files (Rummagene). Names were converted to human gene symbols, whatever the organism studied; row order is not kept.

Column: FSB2-39-e71283-s005.pdf-0-Unnamed_0
Genes (5): C2, C3, C4A, C5, C6
